Paper: PMC5597791
Source: Rummagene, which extracts columns of genes from supplementary tables. Genes are given as human symbols even where the study used another organism, and not in the table's order.

Column: mic-04-278.nxml--Human_Gene
Caption: Yeast (S. cerevisiae) orthologs of human genes that encode lysosomal proteins associated with LSDs. In total there are 23 yeast orthologs with <20% amino acid identity as defined using Gene2Function 13. *, human genes involved in viral infectionAP3B1*ATP13A2ATP7ACLN3CLN8CTNSCTSACTSDDHCR7*DNAJC5GAAGCH1GNPTGHRAS*LIPAMLL2NPC1*NPC2*POMT1POMT2PPT1SLC17A5SMPD1*
Genes (16): DNAJC5, LIPA, CLN3, CTSA, GNPTG, SLC17A5, CTSD, POMT2, ATP7A, POMT1, CLN8, PPT1, CTNS, GAA, GCH1, ATP13A2
